Paper: PMC3189387
Gene lists read by software from the paper's tables and supplementary files (Rummagene). Names were converted to human gene symbols, whatever the organism studied; row order is not kept.

Column: v1.xml-Table_4-Accession
Genes (24): STAT3, CDK2, ALDH2, A2M, ROCK1, HMGA1, CAV1, ANXA2, AKT1, RHEB, GSTM1, RAN, CD44, EGFR, FAS, BID, NCAM1, RHOC, MTAP, PCNA, POSTN, ACTB, ALDOA, ANXA4
